Paper: PMC3268558
Gene lists read by software from the paper's tables and supplementary files (Rummagene). Names were converted to human gene symbols, whatever the organism studied; row order is not kept.

Column: v1.xml-Table_1-Gene_1
Genes (5): GSTP1 DAPK1 RASSF1 CDH1 APC
